Gene lists read by software from the paper's tables and supplementary files (Rummagene). Names were converted to human gene symbols, whatever the organism studied; row order is not kept.

Genes (41): IDH1, KRAS, IDH2, FLT3, MET, MYC, NPM1, RB1, CDK4, SRC, APC, GNAQ, AKT1, TP53, PIK3CA, ABL1, GNAS, FGFR2, JAK2, VHL, CTNNB1, RET, BRAF, PDGFRA, NRAS, JAK3, FGFR1, AKT2, MLH1, GNA11, MAP2K1, ERBB2, KIT, FGFR3, PIK3R1, CDKN2A, PTEN, STK11, EGFR, HRAS, CSF1R
Column: pone.0041655.s001.docx-0-Gene
Caption: spectrometric-based genotyping technology (Sequenom) to identify 471 oncogenic mutations in 41 commonly mutated genes (**Table S1**)  List of Genes screened for in OncoMap 4.0.(DOCX)  Click here for additional data file

Paper: PMC3411721
